Paper: PMC8201332
Source: Rummagene, which extracts columns of genes from supplementary tables. Genes are given as human symbols even where the study used another organism, and not in the table's order.

Column: ijms-22-06165.nxml--Protein_Code
Caption: expression in 4 proteins with respect to the 3 other groups (Figure 12 and **Table 3**)  Changes in protein expression in the untreated group relative to all other groups. Protein expression is considered altered in cases in which p < 0.05 and the fold change >1.5 (upregulated proteins) or <0.6 (downregulated proteins)S10A9KVD28LV321KV133APOA2IGJACTGTHRBIGLL5LV319A1ATC1QCC1QBA2AP
Genes (9): ACTG1 APOA2 C1QB C1QC IGLL5 JCHAIN SERPINA1 SERPINF2 THRB
